Paper: PMC6956710 (part 2 of 6)
Gene lists read by software from the paper's tables and supplementary files (Rummagene). Names were converted to human gene symbols, whatever the organism studied; row order is not kept.

Column: NIHMS1547123-supplement-Table_S2.xlsx-HMGA1hi_vs_normal_DGE-ext_gene
Caption: expression of RAD51B, PLAG1, and PAPPA2 in our MED12mt, HMGA2hi, and HMGA1hi fibroids, respectively (**Table S2**)
Genes (1884): A4GALT, AAGAB, ABAT, ABCA1, ABCA3, ABCA6, ABCA9, ABCB6, ABCC1, ABCC3, ABCC6, ABHD11, ABHD17C, ABHD3, ABHD4, ABHD5, ABL2, ABLIM1, ACAP1, ACAT2, ACBD4, ACHE, ACKR1, ACKR2, ACKR3, ACOT11, ACOT13, ACOT9, ACP5, ACP6, ACSL3, ACSM5, ACTN4, ACTR1B, ACTR3C, ACVRL1, ADA2, ADAM11, ADAM12, ADAM23, ADAMTS14, ADAMTS15, ADAMTS19, ADAMTS7, ADAMTSL1, ADCY5, ADCY7, ADD3, ADGRB2, ADGRD1, ADGRG2, ADH1B, ADIRF, ADISSP, ADO, ADRB2, AEBP1, AEN, AFAP1, AFDN, AGBL2, AHCYL1, AHNAK, AHR, AIG1, AIRIM, AK1, AK4, AKAP12, AKAP3, AKIP1, AKR1B1, AKR1B10, AKR1C1, AKR1C3, AKT3, AKTIP, ALAS1, ALDH1A1, ALDH3A2, ALDOA, ALDOC, ALG2, ALG8, ALK, ALKBH5, ALOX5, ALPK2, ALX1, AMIGO1, AMMECR1, AMOT, AMOTL2, AMPD2, AMPD3, AMZ1, ANAPC7, ANGPTL2, ANK3, ANKEF1, ANKRD13A, ANKRD30BL, ANKRD44, ANKS1A, ANLN, ANO10, ANO4, ANP32B, ANXA1, ANXA11, ANXA13, ANXA9, AOC2, AOPEP, AOX1, AP1S3, AP2S1, AP4M1, AP5S1, APBB2, APC, APC2, APOD, APOL2, AQP1, AQP3, ARAP2, ARFIP2, ARHGAP10, ARHGAP11B, ARHGAP15, ARHGAP25, ARHGAP42, ARHGAP44, ARHGEF28, ARHGEF3, ARHGEF39, ARHGEF5, ARID3A, ARID5A, ARL4A, ARL9, ARMCX2, ARMH4, ARPC1B, ARPIN, ARRDC2, ARSB, ASB13, ASCC3, ASIC1, ASIC3, ASPA, ASPG, ASPH, ASPHD2, ASPM, ASRGL1, ASTN2, ATAD5, ATF4, ATF7IP2, ATG4A, ATG9A, ATL2, ATL3, ATOSB, ATP2A3, ATP2C1, ATP6V0D1, ATP6V1A, ATP8A1, ATP8B4, ATPSCKMT, ATRN, ATXN7L3, ATXN7L3B, AXL, B3GALT1, B3GNT5, B4GALNT4, BAALC, BAHD1, BAMBI, BAX, BAZ1A, BCAT1, BCL2L12, BCL6, BCL9, BCLAF3, BCR, BDH1, BEND6, BEX4, BFSP1, BIRC2, BIRC3, BIRC5, BLTP3B, BMP4, BMP7, BMP8A, BMP8B, BMPER, BNIP3, BOK, BPGM, BRCA1, BRINP1, BRIP1, BRMS1L, BST1, BTBD10, BTD, BTG2, BUB1, BUB1B, C16orf89, C17orf107, C19orf38, C1QTNF2, C1R, C1orf198, C1orf226, C3, C3orf80, C5, C5orf34, C6orf132, C7, CA12, CA8, CABYR, CACNA1A, CACNA1E, CACNA1G, CADM3, CADPS, CALCRL, CALHM5, CALHM6, CAMK2A, CAMK2N1, CAMK2N2, CAND2, CANT1, CAPN12, CAPN6, CARD19, CARD6, CARMIL1, CASKIN1, CASP2, CASP4, CASP8, CASZ1, CAVIN1, CAVIN2, CBFA2T3, CBLB, CBR1, CBX2, CBX4, CBX6, CBX7, CBX8, CCDC102B, CCDC13, CCDC138, CCDC15, CCDC150, CCDC167, CCDC170, CCDC18, CCDC184, CCDC39, CCDC7, CCDC74A, CCL11, CCN1, CCN2, CCN4, CCNB2, CCND2, CCNDBP1, CCNE1, CCNF, CCNG1, CD200, CD276, CD34, CD37, CD40, CD55, CD59, CD72, CD74, CD82, CDC25A, CDC45, CDC6, CDCA2, CDCA5, CDCA7L, CDH3, CDH6, CDK1, CDK15, CDK6, CDKN1C, CDKN3, CDO1, CDRT4, CDT1, CEBPD, CELF2, CELSR2, CENPF, CENPH, CENPK, CENPP, CENPV, CENPW, CEP170, CEP19, CEP20, CEP55, CEP85, CEP97, CERK, CFAP144, CFAP44, CFAP58, CFAP70, CFH, CHCHD10, CHCHD7, CHD7, CHEK1, CHEK2, CHI3L1, CHML, CHN1, CHN2, CHRNA5, CHST10, CHST15, CHSY3, CHUK, CIBAR1, CIDEB, CILP, CIP2A, CITED2, CKAP2, CKS2, CLCNKB, CLDN4, CLEC10A, CLEC3B, CLHC1, CLIC2, CLIP4, CLMN, CLMP, CLSPN, CLU, CLVS2, CMKLR1, CMKLR2, CMTM6, CMTM7, CNGA1, CNIH2, CNN1, CNR1, CNST, CNTLN, CNTN1, COBLL1, COL12A1, COL14A1, COL15A1, COL22A1, COL24A1, COL27A1, COL4A3, COL4A4, COL4A5, COL8A2, COLGALT2, CORO2A, COX15, COX7A1, CPA3, CPEB1, CPED1, CPNE5, CPOX, CPT1B, CPVL, CPXM2, CRACR2A, CRADD, CREBL2, CREG1, CRELD1, CREM, CRHBP, CRIP1, CRIP2, CRLS1, CRMP1, CRY2, CRYBG1, CRYM, CSF2RB, CSGALNACT1, CSKMT, CTC1, CTDSP1, CTNNBL1, CTPS1, CTSA, CTSC, CTSZ, CUTC, CXCL12, CYB561, CYB5R2, CYBA, CYGB, CYP11A1, CYP2A6, CYP3A5, CYP46A1, CYRIA, CYSTM1, CYTH2, CYTIP, DAAM2, DACH2, DACT1, DAPK1, DBF4, DBNDD1, DCTN4, DCUN1D5, DDIAS, DDX20, DDX42, DDX59, DENND1B, DENND3, DEPDC1, DEPDC1B, DEPP1, DGKB, DGKH, DGKI, DGLUCY, DHFR, DHRS12, DHRS3, DHRS7, DIAPH1, DIRAS1, DIRAS2, DKK3, DLC1, DLGAP2, DLGAP3, DLGAP5, DMTN, DMXL2, DNA2, DNAI1, DNAI3, DNAJA4, DNAJB6, DNAJC25, DNAJC28, DND1, DOCK1, DOCK5, DOCK9, DOK1, DOLPP1, DONSON, DPF1, DPP4, DPT, DPY19L1, DPYSL2, DPYSL4, DSP, DTNBP1, DTX4, DUSP1, DUSP10, DUSP19, DUSP4, DUSP7, DYRK3, DZIP1, DZIP3, E2F1, E2F2, E2F3, E2F7, EBF1, EBP, ECHDC2, ECHDC3, ECSCR, EDA2R, EDARADD, EDEM1, EDIL3, EDNRA, EEF2K, EEIG1, EFNA3, EFNA4, EFNB3, EFR3B, EGF, EGFR, EGLN3, EGR1, EID2, EID2B, EID3, EIF1, EIF2AK3, ELAPOR2, ELF1, ELF2, ELF4, ELMO1, ELN, ELOA, EMC3, EML6, EMP2, ENAM, ENDOD1, ENO1, ENO2, ENOX2, ENPP4, ENPP5, ENTPD7, ENTREP1, EPB41L2, EPB41L4A, EPB41L4B, EPDR1, EPHA3, EPHA4, EPRS1, ERCC2, ERG, ERO1A, ESCO2, ESPL1, ESRRA, ESYT1, ESYT3, ETFA, ETS2, EVC, EVPL, EXOC3L4, EXTL3, EZH2, EZR, F10, F2R, F7, F8, FAAH2, FADS1, FAH, FAM111B, FAM161A, FAM171A2, FAM171B, FAM180B, FAM20A, FAM20C, FAM222A, FAM227A, FAM229B, FAM241B, FAM43A, FANCA, FANCD2, FAR1, FASTKD1, FASTKD5, FAT1, FAT3, FAT4, FAXC, FAXDC2, FBLN1, FBLN2, FBLN5, FBLN7, FBN2, FBXL16, FBXL17, FBXL5, FBXO22, FBXO27, FBXO4, FCGR2B, FCGRT, FCHSD2, FDFT1, FDXR, FECH, FER, FGD1, FGD5, FGF11, FGFRL1, FGL1, FGR, FH, FHL3, FHL5, FHOD3, FIGN, FILIP1L, FITM2, FKRP, FLAD1, FLOT2, FLRT3, FLVCR2, FMNL1, FMNL3, FMO1, FMO2, FMO5, FN1, FNIP2, FOS, FOXC2, FOXL1, FOXN3, FOXP1, FRK, FRMD4A, FRMD4B, FRMPD3, FRY, FRZB, FSTL1, FSTL3, FTH1, FTL, FUOM, FUT4, FXYD1, FZD2, FZD6, FZD8, G6PD, GABRB1, GABRB3, GALNT13, GALNT16, GAP43, GARRE1, GAS6, GATM, GBE1, GBGT1, GCLM, GDAP2, GDF11, GDF7, GEN1, GFRA1, GGACT, GGT5, GIMAP4, GIMAP5, GIMAP8, GINS1, GINS4, GJA1, GJA3, GKAP1, GLIPR1, GLMN, GLUL, GMPR, GMPS, GNAI1, GNAL, GNAZ, GNB4, GNG7, GNPAT, GNS, GON7, GORAB, GPAT4, GPC2, GPC3, GPM6A, GPR135, GPR153, GPR20, GPRASP1, GPRIN1, GPRIN3, GPSM2, GPX3, GREB1L, GRIA2, GRIA3, GRIK2, GRIK5, GRK3, GRM5, GRTP1, GSR, GSTM3, GTF3C3, GTSE1, GUCY1A1, GUCY1B1, GUK1, GUSB, H1-1, HAAO, HACD3, HAGH, HAPLN3, HAPSTR1, HAS2, HCAR1, HCFC1R1, HCN2, HCN3, HDC, HDDC2, HDIP1, HELLS, HERC5, HHAT, HIPK2, HIVEP1, HIVEP2, HJURP, HK2, HMGA1, HMGCR, HMGCS1, HMGN5, HMMR, HMOX1, HOMER2, HOXA7, HOXB4, HOXD8, HPGDS, HPSE2, HRCT1, HS2ST1, HS3ST1, HSBP1L1, HSD11B1L, HSD11B2, HSD17B4, HSD17B6, HSPA12B, HTATIP2, HTATSF1, HVCN1, HYI, ICOSLG, IDH1, IDH3A, IDI1, IDNK, IFITM10, IFT27, IFT80, IFT81, IGDCC3, IGF2BP2, IGFBP7, IGSF10, IKBIP, IKZF4, IL15, IL17D, IL18R1, IL33R, IL4R, IL6ST, IMPACT, INMT, INSIG1, INSRR, INTS13, INTS14, INTS5, INTS6, INTS7, IP6K3, IPO9, IQCH, IQCN, IQUB, IRAK2, IRF2BP2, IRF4, IRGQ, ISOC1, ITGA2, ITGA6, ITGA8, ITGAE, ITGAM, ITGB4, ITK, ITM2C, ITPKA, ITPR3, ITPRID2, ITSN1, JADE3, JAKMIP3, JAM2, JCAD, JDP2, JHY, JKAMP, JUND, JUP, KAZALD1, KAZN, KCNC1, KCNJ12, KCNJ4, KCNMB1, KCNQ4, KCTD10, KDM2B, KEAP1, KHDRBS3, KIAA0232, KIAA0513, KIAA1549, KIAA1671, KIAA1755, KIF11, KIF14, KIF17, KIF18B, KIF20A, KIF5C, KIT, KLF11, KLF13, KLF2, KLF4, KLF6, KLF7, KLHL2, KLHL29, KLHL33, KLHL5, KNL1, KPTN, KRABD2, KY, L2HGDH, L3HYPDH, LAMA2, LAMB3, LAMB4, LAMP2, LAPTM4B, LATS2, LCN6, LCP1, LDHA, LDLRAD4, LEMD1, LEO1, LEPR, LFNG, LGI2, LGR4, LHFPL2, LHFPL3, LIMCH1, LIMK1, LIN7A, LOX, LOXL4, LPAR4, LRFN1, LRIG1, LRP12, LRP2BP, LRP4, LRP8, LRRC1, LRRC15, LRRC32, LRRC4B, LRRC56, LRRC61, LRRC75A, LRRC75B, LRRC8B, LRRC8D, LRRFIP2, LRRN1, LSM12, LSP1, LTBP4, LTC4S, LYL1, LYSMD2, MAD2L1, MAF1, MAFF, MAFG, MAFK, MAGED1, MAML3, MAMSTR, MAN1A2, MAOA, MAP2K1, MAP3K13, MAP3K3, MAP3K8, MAP4K1, MAP4K4, MAP7D2, MAP9, MAPK6, MAPRE2, MAPRE3, MAPT, MBNL2, MBOAT2, MBP, MCCC2, MCL1, MCM10, MCM4, MCOLN2, MCOLN3, MCTP1, MCTS1, MCUB, MDM2, ME1, MED12L, MEF2C, MEGF6, MEGF9, MELK, MEMO1, MEOX2, MET, METTL8, MEX3A, MFAP3L, MFAP5, MFGE8, MFSD12, MFSD2A, MFSD6, MGAM, MGAM2, MGAT2, MGAT3, MGAT5, MGMT, MGST1, MIA2, MICALL2, MIF, MIF4GD, MINAR2, MITD1, MKRN3, MLEC, MLLT11, MLPH, MMP14, MMP17, MMP2, MMRN1, MNMIP1, MOAP1, MOCS1, MPDU1, MPDZ, MPHOSPH9, MPLKIP, MPPED1, MPV17L, MRC2, MREG, MROH7, MRPS16, MRPS6, MSANTD2, MSC, MSI1, MSI2, MSMO1, MT-CO1, MT-CO2, MT-ND4, MT-ND4L, MT-ND6, MTCH2, MTMR12, MTR, MTRF1, MTURN, MTUS1, MTUS2, MUC1, MVD, MXD1, MXRA5, MYCBPAP, MYCT1, MYH10, MYH9, MYL12A, MYL3, MYLIP, MYLK4, MYO15A, MYO1C, MYO1G, MYO3B, MYRIP, MZT2A, NAA40, NAAA, NAALAD2, NAALADL1, NANOS1, NANP, NAP1L4, NAV1, NAV2, NCALD, NCAPD2, NCAPG, NCAPG2, NCBP1, NCDN, NCF1, NCKIPSD, NCR3LG1, NDFIP2, NDRG1, NDUFAF3, NDUFAF6, NDUFC2, NEBL, NECAB3, NEDD9, NEFM, NEGR1, NEIL3, NEK1, NET1, NEU3, NEURL1B, NEXN, NFIB, NFKBIA, NGF, NHERF1, NHS, NHSL2, NHSL3, NICOL1, NID1, NINJ2, NIPA2, NIPAL1, NIPSNAP1, NKD1, NLGN1, NMB, NME7, NMNAT3, NNT, NOL3, NOL4L, NOP53, NOS1AP, NOVA1, NOXRED1, NPAP1, NPEPL1, NPIPB6, NPNT, NPR1, NPR2, NPTXR, NPY5R, NQO1, NR2F2, NR2F6, NR3C1, NR3C2, NR4A1, NR4A3, NSMF, NTN4, NUAK1, NUDT11, NUDT5, NUF2, NUSAP1, NXPE3, NXPH4, NYAP1, NYNRIN, OAF, OGDH, OLA1, OLFML1, OLFML2A, OMD, OPCML, OPN3, OPTN, ORC6, ORMDL1, OSBPL2, OSGIN1, OSGIN2, OTOGL, OTUD1, OTULIN, OTULINL, P2RX6, P4HA1, P4HA3, PABPC5, PAG1, PAICS, PAK6, PALMD, PANK1, PANX2, PAPPA2, PAQR5, PARD3B, PARD6A, PARM1, PAXIP1, PC, PCBD1, PCBP3, PCDH19, PCDHB5, PCDHGA1, PCDHGA11, PCDHGC3, PCDHGC4, PCDHGC5, PCIF1, PCLAF, PCNA, PCNX4, PCOLCE, PCSK1N, PCSK5, PCSK6, PCYT2, PDE10A, PDE1A, PDE1B, PDE2A, PDE3A, PDE5A, PDE6B, PDE8B, PDGFRL, PDK1, PDLIM1, PDLIM2, PDLIM3, PDP2, PEAK1, PEAR1, PENK, PER2, PFKFB2, PFKFB4, PFN2, PGAM1, PGAP1, PGAP3, PGD, PGM2L1, PHACTR2, PHEX, PHF19, PHF20, PHF23, PHLDA2, PHLDA3, PHLDB2, PHTF1, PHYHIP, PI4KB, PICK1, PIGB, PIGF, PIK3C2G, PIK3R1, PIK3R2, PIMREG, PINLYP, PIR, PITX1, PIWIL4, PKD1L1, PKM, PLA2G5, PLAC9, PLAG1, PLAGL1, PLBD1, PLCB4, PLCD4, PLCE1, PLCG2, PLCL2, PLD3, PLEKHA5, PLEKHA7, PLEKHB1, PLEKHG1, PLK1, PLPBP, PLXDC1, PMEPA1, PNMA8B, PNPLA3, PNPLA4, PNPO, POC1A, PODN, POGZ, POLE4, POLH, POLQ, POLR1F, POMGNT2, PON3, POSTN, PPARA, PPARG, PPARGC1A, PPAT, PPFIA2, PPFIA4, PPIF, PPL, PPM1E, PPM1L, PPME1, PPP1R12B, PPP1R13L, PPP1R15A, PPP1R1A, PPP1R3C, PPP1R3G, PPP4R4, PPP5C, PRDX1, PRDX4, PRDX6, PREX2, PRICKLE1, PRKAB1, PRKAR2B, PRKCB, PRKCH, PRKCZ, PROCR, PROSER2, PRPSAP2, PRR16, PRR5, PRR7, PRRG3, PRRT3, PRRX2, PSAP, PSEN2, PSMA3, PSMD10, PSPH, PSRC1, PSTPIP1, PSTPIP2, PTCHD4, PTER, PTGER4, PTGR1, PTH1R, PTK7, PTMA, PTPN21, PTPN9, PTPRE, PTPRK, PTPRM, PTPRZ1, PTTG1IP, PURG, PXDC1, PXN, RAB11FIP1, RAB13, RAB18, RAB1A, RAB27B, RAB37, RAB4A, RAC2, RAC3, RACGAP1, RAD1, RAD17, RAD51, RAD51AP1, RAD51B, RAD54L, RADX, RALBP1, RALGAPA2, RALGDS, RANBP17, RAP1B, RAP1GAP, RAPGEF1, RAPGEFL1, RAPH1, RARRES2, RASAL2, RASGEF1A, RASGRP2, RASSF9, RBMS2, RBP1, RBPJ, RBPMS2, RCBTB1, RCC1, RCN3, RDH11, REEP2, REN, RETREG1, REXO5, RFFL, RFX2, RGL1, RGMA, RGN, RGS17, RGS20, RGS22, RHBDL3, RHOB, RHOF, RHOJ, RHOU, RHPN2, RILPL2, RIMBP2, RIMOC1, RIMS4, RINL, RIPK3, RIT1, RMI1, RND3, RNF125, RNF130, RNF157, RNF19A, RNF207, RNF24, RORA, RPAP3, RPGRIP1L, RPH3AL, RPP40, RPS6KC1, RPS6KL1, RRM2, RSPH9, RTL8B, RTL9, RTN1, RTN4R, RUNX1T1, RUNX2, RUNX3, RYR3, S100A4, S1PR1, S1PR3, SAMD12, SAMD15, SAMD5, SAMHD1, SANBR, SARDH, SASH1, SASH3, SASS6, SATB2, SAXO6, SCARA3, SCD, SCG2, SCGB2B2, SCML2, SCN5A, SCN9A, SCRN1, SDC1, SDC2, SDCCAG8, SDE2, SDK1, SEC14L6, SEC23IP, SEC61A1, SELENOI, SELP, SEMA3A, SEMA3D, SEMA4G, SEMA6C, SERP1, SERP2, SERPINB1, SERPINB9, SERPINF1, SERPING1, SESN2, SESN3, SEZ6L, SFMBT1, SGCA, SGF29, SH2D2A, SH2D4A, SH3D19, SH3GL3, SH3GLB2, SH3PXD2B, SHCBP1, SHE, SHQ1, SIGIRR, SIK1, SIRPA, SIX4, SKA1, SKA3, SKAP2, SLA, SLC12A7, SLC12A8, SLC15A4, SLC16A10, SLC16A12, SLC16A3, SLC16A5, SLC17A7, SLC19A1, SLC1A2, SLC1A5, SLC20A2, SLC23A2, SLC25A22, SLC25A51, SLC29A4, SLC2A1, SLC2A3, SLC2A5, SLC30A5, SLC31A1, SLC35E3, SLC35F3, SLC35G1, SLC36A4, SLC37A1, SLC38A5, SLC38A6, SLC39A6, SLC39A8, SLC3A2, SLC41A2, SLC43A3, SLC44A3, SLC47A1, SLC48A1, SLC49A3, SLC4A4, SLC5A3, SLC5A9, SLC6A12, SLC6A16, SLC6A6, SLC7A1, SLC7A11, SLC8A3, SLC9A5, SLC9A7, SLC9C2, SLCO4A1, SLFN11, SLIT2, SLITRK2, SLITRK3, SLX4IP, SMAD3, SMARCC2, SMIM19, SMOC2, SMOX, SMPD1, SMTNL2, SMURF1, SNAP25, SNCAIP, SNCG, SNTG2, SNX10, SNX32, SOD3, SORBS3, SORL1, SOX15, SPATS2, SPC24, SPC25, SPHK1, SPICE1, SPINK5, SPMAP2L, SPOCD1, SPRED3, SPRY1, SPRY2, SPSB1, SPTA1, SPTAN1, SPTBN1, SPTBN2, SQLE, SQSTM1, SRC, SRGAP1, SRGAP3, SRPX2, SRSF12, SSB, SSBP3, SSR1, SSTR2, ST3GAL1, ST6GAL1, ST8SIA2, STAC2, STAMBPL1, STARD3NL, STARD4, STARD8, STAT6, STEAP4, STIL, STING1, STK17A, STK17B, STMN1, STMP1, STOM, STON2, STRIP2, STUM, STX1A, STXBP4, SULF1, SULT1A1, SULT4A1, SUPT3H, SUSD2, SV2A, SVEP1, SWAP70, SYBU, SYDE2, SYNDIG1, SYNE2, SYNGR2, SYNPO2, SYT2, SYT7, TAF4B, TAFA5, TAGLN2, TALDO1, TANC2, TAS2R10, TAS2R4, TAS2R5, TBC1D22B, TBC1D31, TBC1D32, TBX18, TBX2, TCAF1, TCEAL5, TCF4, TCFL5, TCP1, TCTN3, TEC, TEK, TENM4, TENT5B, TENT5C, TFAP2E, TFDP2, TFPI, TGFBR2, THBS1, THBS3, THEM4, THPO, THSD4, TIGD1, TIGD2, TIGD7, TIMELESS, TIMM10B, TIMP3, TINAGL1, TINF2, TJP1, TK2, TKT, TLCD4, TLE2, TLE3, TLK1, TLR4, TLR6, TM4SF1, TM7SF3, TMED8, TMEM116, TMEM120B, TMEM123, TMEM131, TMEM132A, TMEM132B, TMEM132C, TMEM196, TMEM200C, TMEM219, TMEM220, TMEM25, TMEM254, TMEM38A, TMEM43, TMEM45A, TMEM59L, TMEM62, TMEM63A, TMEM63B, TMEM64, TMEM65, TMSB15B, TNFAIP2, TNFRSF21, TNFRSF8, TNFSF12, TNFSF4, TNNT3, TNS1, TNS2, TOM1L1, TOP2A, TOR2A, TOR4A, TOX2, TP53RK, TPI1, TPK1, TPPP3, TPRG1, TPSAB1, TPSB2, TPX2, TRABD, TRAF3, TRAF3IP3, TRAFD1, TRAM1L1, TRAM2, TREM1, TRIM16, TRIM5, TRIM54, TRIM62, TRIM63, TRIT1, TRMT10A, TRMT11, TRMT2B, TRMT61B, TROAP, TRPC4, TRPV2, TSC22D3, TSGA10, TSHZ2, TSPAN18, TSPAN3, TSPAN4, TSR2, TSTD1, TTC13, TTC3, TTK, TTPAL, TUBA3D, TUBA4A, TUBE1, TUFT1, TVP23C, TWIST1, TXNRD1, TYMS, UACA, UAP1L1, UBE2C, UBE2T, UBFD1, UBLCP1, UBTD1, UBXN10, UBXN11, UCHL1, UCN2, UGDH, UIMC1, UNC119, UNC119B, UNC79, USP11, USP49, USP53, UTP11, VAMP1, VASH2, VASN, VAT1, VCF1, VDR, VEPH1, VHL, VPS37A, VSIG10L, VSTM2L, VSTM5, VWCE, WDFY1, WDFY4, WDHD1, WDR12, WDR3, WDR41, WDR49, WDR75, WEE1, WFDC3, WIPF3, WNT2B, WSCD2, WWC2, XK, XPNPEP2, XRCC2, XRCC4, YAF2, YARS1, YBEY, YEATS2, YJEFN3, YPEL2, ZBED3, ZBED8, ZBTB37, ZBTB47, ZBTB8A, ZC3HAV1L, ZEB2, ZFAND4, ZFHX2, ZFHX4, ZFP3, ZFP36, ZFP69B, ZFP92, ZFYVE28, ZGRF1, ZHX2, ZIM2, ZMAT3, ZMYND19, ZNF106, ZNF154, ZNF219, ZNF280C, ZNF286A, ZNF318, ZNF320, ZNF334, ZNF367, ZNF419, ZNF423, ZNF432, ZNF439, ZNF440, ZNF480, ZNF491, ZNF496, ZNF503, ZNF521, ZNF547, ZNF605, ZNF662, ZNF671, ZNF682, ZNF697, ZNF724, ZNF726, ZNF746, ZNF771, ZNF776, ZNF780B, ZNF821, ZNF831, ZNRF1, ZRANB2, ZSWIM5, ZWINT

Column: NIHMS1547123-supplement-Table_S3.xlsx-Sheet1-ensGene; NIHMS1547123-supplement-Table_S3.xlsx-Sheet1-symbols
Caption: and an associated gene expression change between normal myometrium and fibroids are listed in **Table S3**
Genes (124): ABCA9, ABLIM1, ACKR1, ACTC1, ADAM12, ADAMTS14, ADAMTSL3, ADGRG2, ADH1B, ADIRF, ALDH1A1, ALK, ANO1, ANXA1, ARHGAP10, ASB5, ATF3, ATP1B1, ATP8B4, BCAN, BCL11A, BMP4, BOK, C3, CA12, CACNA1D, CACNA1E, CALN1, CBX8, CDH3, CEMIP, CFD, CLVS2, CNR1, COL4A3, COL4A4, CORIN, CPXM2, CRLF1, CSMD1, DAPK1, DRD2, EBF3, ECRG4, EFEMP1, F10, FAT3, FMO2, FOS, GABRB1, GALNT16, GATA2, GLB1L2, GLIS1, GREB1L, GREM2, GRIA2, GRIA3, HMCN2, HMGA2, HOPX, HOXA13, HSPA2, HTR1E, IGFBP6, IL17B, INMT, ISOC1, ITGBL1, KCNG1, KIAA1549L, KIF26B, KLHDC8A, KRT19, KRT8, LFNG, LPIN3, MAFF, MBP, MEOX1, MEST, MKRN3, MTUS2, NAV2, NR4A3, NRXN3, NTNG1, OSTN, PAPPA2, PARD6G, PCP4, PDGFRL, PFKFB4, PI16, PKHD1L1, PLAC9, PPFIA4, PPL, PRLHR, PWWP3B, RAD51B, RSPO1, RUNX1T1, RUNX2, SATB2, SERTM1, SLC18A2, SLC2A5, SLC4A4, SLITRK3, SORL1, STX1A, SUSD4, SVEP1, TAFA5, TBX2, TENM2, TMEM120B, TNFRSF8, TNFSF4, TVP23A, UNC5D, WIPF3, ZCCHC12
